Gene lists read by software from the paper's tables and supplementary files (Rummagene). Names were converted to human gene symbols, whatever the organism studied; row order is not kept.

Genes (10): YPEL1, UBXN2B, GFI1, PGM1, SLC7A4, TOX2, CACUL1, TRAM1, TIMCC, SLC66A3
Column: mmc7.xlsx-10_ASCL1_ChIP_3TF-KD-Unnamed_1; mmc7.xlsx-10_ASCL1_ChIP_3TF-KD-Unnamed_7; mmc7.xlsx-10_ASCL1_ChIP_3TF-KD-Unnamed_15

Genes (6): STK24, CADM1, CCP110, DPYSL3, NCAM1, RUNX1
Column: mmc7.xlsx-6_NKX2-1_PROX1_ChIP_3TF-KD-Unnamed_1; mmc7.xlsx-6_NKX2-1_PROX1_ChIP_3TF-KD-Unnamed_7; mmc7.xlsx-6_NKX2-1_PROX1_ChIP_3TF-KD-Unnamed_15

Genes (770): TXNDC11, HOXD10, BANF1, XRCC1, KHDC4, SRSF2, ABL1, CLDN4, NUDT14, LRATD2, CARMIL1, MRPS12, CHN2, REV3L, RUNX1T1, CHD7, RIMKLA, CXXC4, CFAP276, BKGD, TGIF1, YY1, COBL, ZC3H12C, CKS1B, HOXB6, HOXB9, ZCWPW1, ESYT1, HOXD9, SUMF2, ARAP1, FAM174B, HEPACAM2, SLC1A5, SOX2, FOXA2, KDM5B, ROBO1, ZNF576, SYCE2, TBC1D23, KCNA1, AAAS, SLC36A4, SIX4, CFL1, ATP6V0C, SDK2, FOXJ3, RPA3, BAZ2A, STRN4, SCN3A, RERE, FOXG1, NTN3, NFKBIB, BTF3L4, LPIN1, YBX1, CDC25B, SEM1, E2F1, SEPTIN9, BCL2L1, FKRP, SYTL3, TAF1D, FGGY, PHIP, TMCC1, SCRN2, TXNDC12, DLGAP1, MFHAS1, H2AC14, RBM12, GLCCI1, CHD2, TRIQK, NNAT, DDIT4, RANBP3, AP4M1, MTRFR, H4C11, MYCL, ZIC2, EPHX1, NOL4, DNASE2, RABGAP1L, H2BC4, TUBA1A, SACK1F, RICTOR, CIDEC, EXTL3, CLDN3, RBM39, CD164, CCDC106, ZNF575, MAP6D1, ZFP36L2, EXO1, IRF2BP2, CDC26, PEG10, TARBP2, ATG16L2, GNG3, ADIPOR1, DBH, OARD1, ALG5, DPM2, SEC14L1, H4C12, SAXO6, RASD1, LMBR1L, LMO3, NDUFA11, TARS1, MANBAL, RCAN1, CRIP2, PRPF4, SOX4, ETS2, ZMYND8, SMAD9, GCNT2, KITLG, QRSL1, RFTN1, CPVL, MPG, LIFR, TMEM88, CACYBP, TTC9C, HOXD11, SLC7A11, PRIM1, ETV6, CORO1C, H4C4, DHX9, ZC3H4, RALYL, PEX5L, H2BC10, MBNL3, EPCAM, LONP1, XBP1, MFSD11, SLC25A25, TRAF7, GRIK3, MBLAC1, TOMM20, PNPO, MYLIP, ERN1, GHRH, MFSD2A, MTA1, RBM7, GADD45G, CSRNP3, SYPL1, FOXP4, DYNLT4, RFX2, SARAF, SECISBP2, E2F2, ARL6IP4, MS4A15, GADD45A, JUN, SWSAP1, SAE1, FOXK2, RASGEF1B, H3C12, MICAL2, SLC37A1, H1-5, ATP2C1, CEACAM5, CLTCL1, H2BC12, IRF2BPL, MGST2, H2BC17, CMIP, ATG101, CPNE1, CA5A, JMJD1C, BSCL2, KLF1, OR51D1, RINL, GTSE1, TTC16, H2BC8, CRACDL, TMUB1, HNRNPA3, MUC1, DLX5, NACA, HOXB7, HOXB5, FAU, FASTK, OGFOD2, KRT8, ZNRD2, ANKRD18B, CPA2, INPPL1, PAX9, WDR31, H2BC5, SPRING1, NAV2, MDM4, BCL2, MYL12B, RSPH1, LBHD1, KCNB2, USP13, CCDC167, PPCS, MS4A8, EFHD2, SLCO3A1, CITED2, KDM6B, MAML3, NAV1, ANKRD35, ZC3H10, COPS6, NCOA3, MYH9, TCF12, ZNF581, P3H1, TMEM51, UBC, HES1, PPP1R35, HOXB8, PDE4DIP, H2BC11, MARK1, MCFD2, PGLYRP4, NFIB, CDK5R1, NELL1, TRIT1, PRR15L, GCNT1, GAL3ST3, PEMT, H2AC11, H3C10, GAB2, NKAIN2, KRTCAP2, JAG2, EFNA3, DDC, CPLANE2, H4C8, HOXB2, CUEDC1, PYCR2, KRT18, H4C9, PCM1, BORCS6, CBARP, H2AC13, USP47, RIPPLY3, ZNF580, THBS3, AGAP3, VMAC, ANKRD34A, NPL, NRXN1, C11orf98, TUT1, PYGO2, MDM2, LRBA, TM7SF2, MPHOSPH9, NAA20, EIF1AD, CDKN2C, MRTFB, ISL1, ASCC1, H2AC7, PPIP5K2, ASCL1, MYG1, RCAN3, SPAG8, HNRNPL, SP6, POLR3GL, COX18, GSK3B, VAV2, H3C11, RAD1, ROCK1, CTDSP2, CCDC85B, PTRH1, SLC4A2, LIX1L, PER1, BTBD19, BCL9L, RAB26, GIN1, FLRT1, PHC2, SLC2A12, PINLYP, CNIH2, KAT5, RNFT2, NR3C1, ARHGEF19, TMEM63A, BRIX1, SMG9, SART1, ZNF706, VEZF1, TRAF3IP2, ADAMTS18, LTBP3, ARHGEF2, MCM7, ZNF608, WDR74, ECH1, H2AC12, CYB5R1, SEC11C, MEPCE, STEAP3, PBX1, MAT2A, TTC9, NIBAN2, TIGD3, H3C6, ATF4, PSD3, EPB41L4B, BCAR3, SSBP4, DUSP10, KIF19, PRUNE2, RPL41, LMNA, REEP3, MFSD6, FRY, ALDH16A1, SNCAIP, TFF3, CCDC40, LAMTOR1, CCDC107, CIRBP, U2AF2, CRNKL1, NFIX, BANP, HOXB3, PCMTD1, PMVK, HSPB1, RAD23A, CPA5, TP53I11, TGFB2, VPS50, RTN4IP1, CALR, PIGP, BLCAP, VAMP2, CEP250, H3C4, MEST, BTBD3, DSP, SPAG4, PLK3, SRL, TRIM9, RPLP1, CDK5RAP3, ELAPOR1, CFAP61, SUSD6, TAMALIN, BTG2, KCNH2, RNF19A, HOXB4, PGP, AHNAK, CCNF, CACHD1, OR51E2, SIX1, NCALD, EPOR, COX20, MLXIP, RNF181, CPSF7, CALM3, H2BC15, MSH2, RXFP4, TLE3, BTBD17, TTC39C, SLC25A36, CDK5, ATP5MC2, ENC1, NUP107, ZBTB7C, ZNF428, ITPKB, PRDM11, UBE2QL1, KRT80, HNRNPR, EFEMP2, CIMIP5, TOX, CBX6, RGS16, SLC35D3, PITPNM2, NFE2L2, ITPRID1, CCNL1, SLC25A45, BMF, ZNF579, TMEM181, PIP5KL1, SPRYD3, SLC44A1, SCAND1, SH3BP4, AKAP8L, RNF11, TBL1XR1, PPIH, DUSP4, TXNIP, KCNN4, SF3B2, TGOLN2, H4C13, HINT2, MATR3, COXFA4L2, CCDC34, B3GNT5, PFN2, BRICD5, YIF1A, PFDN5, MRPS23, GSE1, SARS2, CEACAM6, KLF4, RPL38, ZMYND12, NR4A1, ZIC5, H2AC8, ZFP36, NFYA, CATSPERD, NEURL1B, SYT4, AP2S1, KRT86, CRIP1, PSPH, ACTN4, TRIM46, MED17, FIBP, SLC7A5, TCF4, IRGQ, TREM1, EXOSC8, MSI2, MTA2, NXPH4, RASSF6, C20orf144, KMT2D, GDF5, SOX1, MTX1, IGFBP5, ATP8B1, SIPA1L3, SLC3A2, GSTZ1, DLX6, MARCKS, PLXND1, GINS2, HOXD8, H2AC6, TBC1D24, SRP9, ATP5F1B, INSM1, TOX3, SLC25A1, ANKRD17, CPD, EHBP1L1, SLC60A2, NAA38, ELF3, NKX2-1, LPGAT1, TUBA1C, SMARCA4, HNRNPU, PSAP, ATP5F1D, PIH1D1, STARD10, MAP3K12, PLXNA2, SMAD7, TUBA1B, UGCG, MKRN1, BCL6, NRDC, NIPSNAP2, KLF3, H4C5, NUAK2, H2BC14, C1orf50, HOOK2, ICA1, H2BC13, SETD1B, HNRNPA2B1, GPRC5B, KLHL12, RPS19BP1, NEB, HEY1, SCGN, PROX1, SAFB, H2AC15, CABLES1, CEMP1, SETBP1, KRT7, ANAPC16, SHMT2, CBFA2T2, NHS, TIAM1, PTPRD, ID3, H2AC16, GRP, RHOF, MSMP, ABHD11, SMC2, RAB11A, YWHAZ, TTC14, ZBTB7B, TARBP1, MTURN, C12orf42, ZNF532, MRPL49, GRAP2, TEDC1, HEXB, PTGES3, SIRT2, SRCIN1, MLST8, SHC1, CBX3, CDC42SE1, SLC25A13, SYT7, AMACR, H2AC17, SLC38A1, HNRNPUL2, MBIP, CDKN2A, C20orf203, CEACAM3, GLRX5, TEDC2, GADD45GIP1, TPD52, CKS2, TAF6, LCA5, DRC8, MUS81, CNKSR3, CNPY4, FOXO6, H2BC7, POU2AF3, C11orf71, SH2D6, SDHAF2, H2BC6, SAFB2, RGP1, PLEKHG2, PXYLP1, NOD1, VEPH1, SCOC, TARDBP, ENO1, ETHE1, ACTL10, ANAPC15, RBPJ, YWHAG, AKAP8, TNS2, ZBTB20, RHBDF1, TTC3, ATF3, MEF2D, ZNRF2, NPFF, H1-4, C9orf43, ISYNA1, POMT2, TFAP2A, MTHFD2L, NFATC3, LDLR, GBA2, FARSA, MIDN, UQCC3, GABPB2, TBC1D16, WDR87, ZBTB18, NECAB3, NAIF1, EEIG1, RNF183, OR51F2, TTC7A, PAM, CEP295, CSKMT, BCO1, FAM174C, POLE3, LIMS1, SP2, MDGA1, JUNB, TMEM151A, GGCX, CEP41, SDCBP2, TP53INP2, SGCE, SERGEF, PANK2, ABCB9, ZNHIT2, NUMA1, MEX3A, SATB2, ID2, PBXIP1, PCNX3, ZC3H7A, AMDHD2, PDPK1, RBM38, JUND, LRTOMT, MAP3K11, MGLL, RBM8A, PELI2, MEGF11, ST18, KASH5, KIFC3, MLLT11, RAB3B, TEAD1, CADPS2, DENND4A, BCR, FRMD8, CYB5D1, CASD1, KCNMB2, SRSF1, NCK2, H3C8, CCL28, CCT6A, SRGAP1, FOXP1, ZFHX3, FAM89B, NRCAM, ARHGEF39, TRIB2, KLF7
Column: mmc5.xlsx-Target_comparison_lists-Unnamed_1
Caption: identifies unique and shared genomic binding sites. See Table S3 for peak coordinates and **Table S4**  Table S4. ASCL1, NKX2-1, and PROX1 ChIP-seq peaks with associated genes assigned using HiChIP, related to Figure 5B

Genes (1691): MFSD12, H1-2, EP400, BRSK1, PBX2, UFC1, SHB, MYO7A, RNF138, TFAP4, LENG1, YAF2, ANKRD65, PCMTD2, TLCD1, DDIT3, E4F1, PRRC2A, CYP27B1, NUDT15, IER2, SLC50A1, H3-3B, C1RL, UGGT1, MAZ, MAP1LC3A, CD68, MYH7B, SPATA4, DRC10, KRT19, TBC1D17, HSPBP1, LIPT2, ZBTB45, MATCAP1, GPX4, PTMS, PWWP3A, POLR2I, ZSWIM3, ZNRF3, ZNF296, CISD3, SERPINB8, CENPT, GMEB2, STXBP1, PPRC1, TLE5, DHX16, SPPL3, KMT5C, NR1D1, DRC4, TPCN1, CRABP2, NR4A3, METTL25B, PIP4K2B, ACE, EHMT2, HSD17B4, CA8, ARHGEF40, HSF4, LRRC23, PARP2, NEU1, NALCN, SCRIB, API5, RIC8A, EXOSC4, FKBP14, ZNF282, TBCB, MRPL34, EXOC3, CCDC102B, TGFBR3L, TP53INP1, ADCK5, MED21, LSM12, COQ9, DLG4, NCOR2, DDRGK1, MXD1, CCDC50, CCT5, ASXL3, FAAH2, RNF31, MAP3K14, NABP2, RRM2, RALGDS, LHFPL5, CCR10, CCDC110, INPP5E, SUN1, CDKN2D, JAK1, TSKS, FXYD6, TRAPPC9, MSI1, ZNF219, GGT7, ZNF367, CHD3, SH3GLB1, AP3S2, LONRF2, HNRNPA0, SMARCD2, NCAPD2, SIRAL1, CENPU, C8orf82, CNN2, ACTR6, BCKDK, SNRPE, MICOS10, DCDC2B, DYRK1B, TP53, PSME2, CREBL2, NEK8, IQCC, HMSD, ATL3, NDUFS2, RAPGEFL1, VMP1, TMEM134, POMGNT1, SLF2, DBNDD1, BPHL, TIFA, BCL7A, MED25, JTB, DMXL1, RARA, BTG1, C12orf57, TPD52L2, SKIC2, USF1, SLC29A2, MSANTD1, PPP1R13L, ECI1, PTBP1, KIFC2, ZNF526, CTXN1, SPATA2L, ERP29, TMEM278, TLCD3B, PTPRJ, THAP1, PCNT, STARD3, KMT2A, ZNF133, RAB40C, MAST1, MICOS13, YARS2, HSPA1L, RPL29, GPT2, DNAJC4, NDRG2, DNAJB2, PPCDC, SPPL2B, ELOB, MIF4GD, PLCD4, TMEM141, EMG1, ZNF737, DNAH2, OSGEP, MED4, STX1A, PPP1CA, VAMP1, PPIL2, ARL4C, HPSE, CDK4, ATP5IF1, PLEKHH3, MGAT4B, FKBP2, PPP1R37, LGALS3BP, ZNF768, THRA, CAPN7, WRAP53, YBEY, VEGFB, DDX54, GPAA1, WDR90, HCFC1R1, CSNK1D, SLC46A1, ALDOA, CDK2AP2, PIDD1, ID1, LFNG, EIF2B4, PDLIM7, FBL, FANCM, FAM120B, CSNK2B, ACOX1, TMEM33, CAB39L, CCNL2, TPM1, CCNE2, HNRNPA1, C1orf35, JMY, SNRPN, ADORA2A, MSC, TNPO2, PAF1, GRB7, ARID3A, RPL8, ANAPC2, TUFT1, KLHDC3, SCNN1A, MARCHF9, INTS1, HPD, IPO13, CEP290, CYC1, MRPL51, STPG3, TSPAN8, MTCH1, NFKBIL1, HECTD3, PAGR1, ID4, NUTF2, GTPBP2, SREBF2, HSPG2, GET4, RING1, LRRC10B, RPS2, TOP6BL, LY6G5B, CFAP298, CISD2, RPS9, MRPL36, ZMYM2, GRIN2D, PCGF2, HS6ST1, GBA1, RPL30, VPS26C, PKM, PBOV1, TMEM132A, CLIC1, FSCN1, EIF3I, FADD, FGD2, ZNF747, PRMT1, MIA, LY6G6F, LSM4, KRTAP10-3, CATSPERH, ATP6V0A2, AMH, MCM3, SACK1H, CCDC57, SOX15, FLOT2, NOLC1, HAUS8, RRP8, ZNF34, CBX8, SLC68A1, PYCR1, PTOV1, CUEDC2, TUBB2B, TMEM14B, SAMD10, ODC1, BCOR, FDXACB1, CHD6, ARHGAP22, LAGE3, CXCR4, CUTA, CNRIP1, SLC39A4, LPCAT3, ITSN1, ACP2, CD55, UAP1L1, RPS6KA4, SETDB2, ADSL, MYO9B, SSH3, PRCC, POLR3E, PIGW, C16orf95, SERF2, MEGF8, WIZ, SHARPIN, SLC39A1, SOCS5, TSEN34, AP5S1, PIPOX, SFN, ALG2, SOX12, MGRN1, NR2F6, FBXL16, SMARCB1, NBEAL2, WDR83, MRPS7, RBP1, C22orf15, PSMC4, LYSMD4, RPL17-C18orf32, LGALS8, TACC2, SMARCC2, CUL9, DHX57, RHBDL1, SRSF3, ZNF205, ARHGDIA, PSPC1, CYB5A, EEF1E1, RAB6A, SLC12A4, SNAPC2, HOXA7, H4C2, MGME1, CBX7, RFX1, RPLP2, TECPR2, CDK5R2, CREB3L4, TRERF1, FAM163B, TSPAN31, PLEKHA8, WFIKKN1, ATP6V1G2, MRPL28, MRPL38, H1-1, MAFG, TFG, CD151, NBEAL1, C2, CYBA, AIF1, GTF3C2, RNF227, ADAR, STXBP5, ZNF628, TAF12, UQCC4, RNF41, ODAD1, GABARAP, DDX19B, PRRT2, CYP46A1, CAP1, MYL6B, MRAP2, PNPLA2, GFER, CCDC137, WDR6, SERBP1, HEXIM2, PDAP1, RECQL, PHF23, SIK1, RPLP0, GAPDH, LRRC74B, PEDS1, CCDC183, VLDLR, ATG2A, MYL12A, TIMM50, LRRC45, ACTMAP, TMX1, DVL3, HOXA5, TERT, GRK6, XKR6, TRIR, MTCL2, PUM1, CLCC1, ZNF341, SNRPA, PCNA, CASZ1, ZNF668, DPH2, NECTIN1, PVR, TBC1D10C, PHF1, ANO8, FANCC, RPL10, AGER, SPRR2F, ATP5MF-PTCD1, GGCT, KIF16B, CDKN2B, GRK2, SEC22B, NSD2, PHLPP2, ESRRA, CRACR2B, TMEM253, BBC3, SNURF, YTHDF1, ADAMTS4, XXYLT1, ZNF524, EMC9, MRPL20, DIXDC1, SNX8, TMEM116, SLC10A3, ACSS2, NRL, TMEM229B, CXCR5, C10orf95, MVP, POLR2E, SLC35B2, RPL3, UBE2J1, ATG4D, FBRS, F11R, TPGS1, CIMIP2A, ANKRD13D, OTUD4, RETREG3, TMEM143, SIX5, SSC5D, PTDSS2, R3HDM4, XRCC2, MEN1, TRADD, CDK2AP1, MORN3, ERF, ATAD2, INTS9, ZNF213, KIFC1, FBF1, CYB561, NUDC, TM7SF3, HYAL2, MYT1, MRPL24, MYO19, EEF1A1, PSKH1, CDC34, LENG9, TNFRSF12A, GPSM1, SOCS4, DAPP1, SCAI, BCAT2, GAS2L3, MRPS18B, THAP4, MAMSTR, RPL18, DOCK4, SUPT5H, UBE2M, OVOL3, VPS51, BRD4, HOXA2, METTL16, SEPTIN1, CR1L, SMPDL3A, H2BC3, BCL2L12, CEND1, ZNF451, IFRD1, ARL4D, CCT7, B4GALT2, DHX8, PA2G4, LURAP1L, FIZ1, TRIM65, FBXO24, GPT, YRDC, SYNGR4, INSIG1, MID1IP1, DCAF5, DEDD2, ATF5, TMEM106C, KEAP1, RPL17, BCKDHA, UCP2, VWA5B2, CCNB1IP1, KIF5C, SPATA6L, FAM20C, SQSTM1, LZTS3, OGDH, LAG3, PLEKHA3, ADAM15, AGO2, KCNAB3, INHA, ZSCAN16, CNOT3, RPS5, PPP1R12C, NASP, HYI, AGAP2, STK40, CCNP, PES1, TMEM259, TAF6L, FZR1, FAM174A, IER5, GPANK1, TIMM21, CLTC, LRRC37A3, CAPNS1, HSP90AB1, MARCHF6, CDS2, ATP5F1E, LRRC61, KLHL28, GLI1, ZDHHC21, TSC2, WDR46, KRI1, UBL4A, XKR7, CLSPN, TP53I3, PSME1, PTRH2, PLEC, RAI1, TAPBPL, DCLK2, MOSPD3, MYL11, MPV17L2, GPRIN3, CCDC12, COG1, APEX1, BMPER, PTPN23, RNF151, EPN1, ASF1B, RPS18, ZNF789, CPT1C, SEZ6, PSMG3, FKBP7, PIK3R2, PRELID3A, TTBK1, PFDN6, MAPK1IP1L, MPDU1, MAD2L1BP, MAVS, EEF2, TCP1, LY6G5C, EFNB3, ZBTB12, CCDC159, ZNF517, ACY1, TTYH2, MORN2, JADE2, TUBD1, PARD6B, TMEM63B, RXRB, FTSJ3, BRD2, CYP51A1, GRB2, FANCA, GOLT1B, PSMC5, PDRG1, IPO7, CCDC28B, B3GALT4, TTLL7, ZNF512B, FBXL8, MAP1LC3B, POLL, PCBP4, DMTF1, PPP1R27, RAD9A, HOXA6, MICOS10-NBL1, MNT, SGK3, GGNBP2, RPUSD4, LSG1, GATAD2B, IRF3, KIAA0232, HMG20B, NHERF2, KLHL29, COX6C, TLE2, WDTC1, ERCC1, STK11IP, LRRC75A, CHTOP, SCAMP4, LURAP1, SUPT6H, STRBP, RNF5, ODAD3, C6orf47, DAAM1, SYNGR3, NOXO1, HEXIM1, SCAF1, EIF4A1, SLC25A10, ATP11A, CLDN6, PPP1R18, CTRL, TRPT1, GSK3A, USP3, HCFC1, S100A1, ING1, MSRB1, AGFG2, KCNK4, DDX39B, REXO1, PLCB3, PEDS1-UBE2V1, MXD4, TRIM56, SETDB2-PHF11, SLC38A8, COMT, KANSL1L, TAF10, DBP, SLC33A2, UNC5B, TIMM44, MED16, DLGAP4, TPX2, HDGF, MYL6, NACC1, CAAP1, GDAP2, C6orf89, RPL7L1, TRIM47, UROD, RAB18, NR0B2, MCRIP2, RPS11, SAC3D1, RRAS, TUBG1, WDR24, FBXL22, FH, GEMIN7, ETNK1, NFKB2, THOC1, SP1, RCC1, ENPP4, IGSF3, ZP3, RPS26, KMT2E, H2AC4, DPCD, SERTAD3, IMMP2L, RASSF1, SLC23A2, AGPAT1, ABLIM2, CINP, ATN1, PCK2, NAT14, SRCAP, H2BC26, MDK, GSS, OXLD1, HMCN2, BET1L, RPS27, GRAMD2A, FBXO41, UNK, TPMT, TMEM177, HOXA3, ABHD14A-ACY1, CPSF1, PTPRH, C2CD5, TXNDC17, KDM1B, KLF9, ZNF775, NHLRC3, ACAD9, CAMTA1, HSPA1A, TMEM187, NAP1L1, PPP4C, PRMT2IP, SOD2, KDELR1, WDR3, UBE2D3, EPB41L4A, NRM, HSPB6, HIPK1, BAD, NACC2, AK7, KMT5A, NARS1, LRP11, RTN3, PTPN6, TIRAP, RIMS3, TMEM41B, PPP1R10, ABHD16B, DMWD, MAN2B1, SBF1, BICDL2, WDSUB1, MACC1, NFKBIE, BAZ1B, PTGR3, TRAPPC1, COA4, MAP1S, HOXD1, SLC4A1AP, MRPL55, PKN1, ILK, SRSF7, RNF170, MED15, LZTFL1, RAPGEF4, GFM1, DUS4L, TUBGCP2, CHD4, CIMAP3, EXOSC5, EMD, IL4I1, RPS16, SVIP, PNKP, PNP, TEP1, UQCC2, ABHD2, SLC25A22, NCS1, NDOR1, DARS1, DLL3, SRRM2, CD63, IL17C, CIAPIN1, KCTD13, CPE, TBC1D10B, HAGHL, EEF1AKMT3, PARD3B, SBNO1, ZPR1, USP18, KCNIP3, SLC2A8, WDR83OS, PC, KICS2, MRPL58, LIN37, PIK3R3, H3C2, METTL1, PPP2R3C, MSH5, EPOP, EID2B, TIPARP, WDR76, COX8A, IQCE, MCRIP1, NUMBL, MCM3AP, MC1R, STK16, ULK1, TSTD1, WDHD1, SLC38A2, ANKRD37, MIEF1, DGKZ, POLR2L, LARGE2, CDK5RAP1, RGL2, HMGCL, CORO1A, SART3, MSMO1, TMEM120B, PIP4P1, ERI2, P4HB, NRTN, SPSB2, SSNA1, PRMT3, SLC27A2, PBK, MIA3, CFAP20, HDAC5, EXD2, SFXN5, DSN1, IRAK1, RPL35, CDKL3, TRIM28, ZNF277, MBOAT7, PTPRCAP, GGA3, PLA2G2E, PRR7, ARPC5L, CAPN1, RBM18, MAPK8IP1, ZNF77, RASIP1, TPM3, DDA1, MCF2L2, DUS1L, ANKRD12, HSP90B1, THOC6, NHLRC2, PRX, DMPK, TNK2, CENPM, GTPBP3, PLPP6, TSPAN16, STRADA, MAFF, DDX39A, YPEL3, RAB34, AFF4, TUBB2A, TMEM161B, PIAS3, SPTBN1, H3C1, ZDHHC8, TMEM184B, RPL28, UHRF2, PRR14, TOM1L1, EGLN2, ATPSCKMT, CYTH2, RNASEH2A, SPIRE2, TMED2, MTMR12, PRPF6, CBX5, PHB2, IER5L, MZF1, TMEM250, CORO1B, UBE2Q1, BICRAL, LRRC24, TRMT5, PCSK2, LOC102724652, NUP62, UBALD1, NANOS3, MAFK, DAXX, MGAT4A, PLEKHJ1, NTAN1, HMGB3, FUCA1, OBSL1, ARID1A, ECE2, FAF1, MICAL2, CIC, TNFRSF11A, USP36, ZNF710, PTMA, ZNF646, CORO2A, ENO2, C14orf132, ATP6V0B, ADM5, TMEM131, MCF2L, C9orf78, GTF2A1, DVL2, CRTC2, ABHD14A, PGAP6, CAMK2N2, THAP8, GZF1, TUBB4B, RPS6KB1, KIAA0753, FAM228B, MRPL18, RPL13A, DBNDD2, AVPR1B, SLC38A6, TIMELESS, SAPCD2, PPP1R1B, HSPA4, SIRT5, USP30, GCK, UNKL, TOB2, CDCA5, FUZ, EMP3, SMPD2, TRMT1, PITPNM1, LANCL2, CSTF3, TAGLN3, PRDX2, TMEM234, CRYZL1, ELAVL3, ASB16, RGMB, DLL1, ITPA, MICAL1, CDC42BPG, RIF1, ACYP1, SCRN3, HOXA1, LTBR, LRRC14, TUBB, METTL26, CNTROB, CLDN7, ALYREF, TRMT112, SDF2, TFR2, CCDC78, ZNF511, AKAP5, TMEM238, KCNK3, GPR137, OSBPL7, KCTD2, CNTNAP1, NUF2, NDUFB10, IL17RE, ARL4A, RHOJ, SIK2, CSRP1, H2AC25, ABHD8, R3HDM2, GCDH, HSD17B8, ANAPC11, THTPA, PFN3, COPS7B, RABL6, WTAP, TMCC2, SF3B6, HYPK, DDX11, KAT8, H3C3, TMEM205, BSG, CRYBA2, DYNC2I1, CYRIB, SLC6A18, S100A13, CCDC15, PCYT2, MTIF3, MMP11, NPDC1, HPS4, ZNF771, POLR1G, ATP5MF, SLC29A1, PRKCSH, CRELD1, SUPT7L, CCDC33, PSD, GOLGA1, PROCA1, ZBTB22, YPEL2, SAMTOR, MDC1, KRT15, CS, FHL2, NTHL1, SPEN, PPIL6, HOXA4, VARS1, VPS37C, SLC16A11, PRORP, RAB13, SNU13, PAPSS1, MBD5, CDK10, EIF1, ACTB, GPD1, BAHCC1, TUBA4A, FAM178B, FASTKD5, ANO5, KIF22, CFAP298-TCP10L, TBC1D1, ZNF837, DALRD3, RPL23, FIMP1, MAD2L2, NCEH1, NUDT22, INHBE, PPP6R1, FLAD1, CHRAC1, ZNF3, DLX2, S100A2, PIP5K1A, RITA1, FBXO15, CDC37L1, PTP4A3, REXO5, USE1, SOWAHA, TPI1, CRMP1, TMEM14C, STAT1, UBE2B, JMJD8, TECPR1, HOXD12, MB21D2, SACK1E, SPIN4, GATAD1, AGO1, FAM222A, CENPX, GRWD1, FAAP100, MYT1L, MLLT6, NPLOC4, TSPAN11, AKT1S1, S100A4, TUBB3, FAM13B, TPP1, CHMP2A, SYVN1, ALG8, UBE2S, WDR97, TRNAU1AP, PROSER1, C20orf96, NOL3, IFT172, STAM, PRDX5, ATXN2L, LRCH4, C21orf58, RPS6KB2, ABHD16A, ZNF688, SH3GL2, ABHD14B, LASP1, CDKN1A, P3H3, B4GAT1, DLX1, PSMB3, RPRD2, TMEM42, ACADVL, TCN2, UMAD1, KLHDC8A, DAGLA, UBE2I, SINHCAF, BIRC3, NDRG1, SF3A2, ILF2, DCAF11, TLE6, MED29, CD2BP2, ORC4, KCTD14, AHRR, BCL2L2, FBXL15, MAPKAPK2, GPR84, CHPF, MRRF, PLA2G6, RABEP2, PTK6, DHRS13, RECQL4, KCNH6, ARC, CHMP4C, AHCY, MFAP1, CHCHD2, DCAF7, SREBF1, RHOT2, HSD11B2, NFKBIA, RNF225, COX6B2, DIPK1B, TAPBP, DAZAP1, HIPK3, CMBL, CLK1, CFAP184, GPR162, TMEM203, FITM1, BAG6, SRRD, DOHH, NFIC, KISS1R, ARID2, ORAI1, SAAL1, PPP1R14B, TSHZ1, RGS5, LRRFIP1, DPM3, PLEKHB1, PTAR1, TUBA4B, WNT9A, USP20, VRK3, MCL1, TFIP11, FGF21, ZNF420, RPS29, POT1, LMO7, ZNF26, PEX16, TMEM198, SPHK2, DENND4B, ELAVL4, EZR, TSC22D1, KRTAP10-11, PUF60, AARS1, TNFSF15, LSM7, NECTIN2, ZNF48, SEMA4C, PDE6D, GNG4, KCNJ11, SERTAD1, SRM, NR1H3, TMEM184A, ACTR3C, NUDT16L1, SDR42E1, ATP5MG, ZFHX2, SLC39A7, CLDN9, SLC17A5, RAB4B, VASN, CBLL1, GPSM3, SEC61B, INTS8, CLSTN1, ISCU, HSD11B1L, PROSER3, ADCYAP1, ZFP3, ALG3, WHR1, STUB1, CPLANE1, COG5, PIMREG, PCYOX1L, AKT2, MEA1, RASSF3, DXO, DNAJC8, ABR, MISP3, SMIM45, ISG20L2, RORA, MRPL48, PHF12, TMEM109, IRAK3, L3MBTL2, AP2A1, ESRP2, HOXA10, AHDC1, FCGRT, DAND5, BRMS1, COPZ1, HS3ST6, HNRNPLL, AKR1A1, TMPRSS7, KLF13, NELFB, SLC44A2, HOXA9, FTL, PUM3, SCG5, LRR1, H2AZ2, ZFTRAF1, FNBP1L, CA11, POMT1, HAT1, WDR62, SMIM29, BUD31, PAAF1, BRAT1, WASF2, ITPRIP, ANTKMT, S100A5, CBX4, EEF2K, TOGARAM1, GCN1, ADGRG1, SCAF11, RBM33, G6PC3, SETD5, TYK2, TRAPPC8, FKBP3, PIGT, ZNF513, LSM2, NDUFAF3, TADA2B, TPRN, UTS2B, TMEM230, MAPRE2, MAF1, RREB1, C1orf122, HMGA1, METRN, ENSA, HSPA1B, TUSC2, DPY19L4, THAP11, BCL2L2-PABPN1, SLC17A9, CALM1, KDM2B, ARID1B, PI4K2B, P4HTM, CNDP2, SIRT7, ACER2, IGFLR1, PSENEN, CNTNAP2, RAB30, THEM6, MYMX, GET3, CSRNP1, MSH6, ADAT3, NELFE, SYNGAP1, MKNK2, MAGED1, S1PR2, ZCCHC3, TSGA10, PTCH1, RNF186, DDB2, BLTP2, RAB3D, UNC80, TMEM101, ACOT8, DBN1, CFAP68, NDUFS6, PIM1, UBOX5, REPIN1, SOX13, FARP1, ENTPD2, ABHD10, B3GNT8, CENPB, HMOX2, KCNH8, ZSWIM4, SPEF1, DUSP8, U2AF1L4, TMEM125, ZNF473, CAPZB, ENAH, EIF4A3, MADD, TBX6, ARK2N, KLHL36, ITPR3, STIP1, ZNF223, FBXL19, LOC728743, ZFPL1, MBD6, H4C1, IFI30, CARS2, KLF16, ZC2HC1C, TSPAN4, KLC2, RPS15, RNF187, DLL4, C18orf32, PPOX, RTBDN, LETM1, GLB1L, RRP36, PRDX1, IFT70A, KMT2B, NELFA, OAZ1, TRAF4, PCBP1, DCDC2, PSMD9, HOMER1, KIF3B, ZBTB8B, ASB8, GOLPH3, SPTBN2, INHBC, CLUH, PICALM, WHRN, FUT1, APC2, TMTC3, CIRSR, DCLRE1B, PRADC1, PAXIP1, PPP4R3A, HOOK3, GTF3A, PANX1, TFEB, PRXL2C, FICD, TNRC6B, ZNF331, SNRPC, OTUB1, GOLM1, OCEL1, NUDT3, DNAJB13, VWA1, CLIP2, EPRS1, ARHGEF17, PPP1R3E, VPS52, CHCHD10, ANO9, CBLN2, P2RX4, ACAA2, DCLRE1A, ISLR2, APOM, LIPE, FXYD6-FXYD2, NMRAL1, H2AJ, SNX17, STX10, MIP, SLC38A10, SVOP, ABCA7, CAPRIN1, AP4B1, ZDHHC14, TEN1, ACSF3, SLC27A5, FLNA, HES6, ACTG1, WDR7, LENG8, PANO1, RFPL2, TSNARE1, RPL23A, USP21, NALF1, FOXJ1, MRPL14, C1QTNF1, S100A6, TNRC18, SERINC4, UCKL1, SRF, TOB1, VPS72, TGFBRAP1, HMBOX1, IQANK1, WDR18, FBXO31, IP6K3, SNX5, TBCC, AACS, METTL27, PCOLCE, MED24, CHRM4
Column: mmc5.xlsx-Target_comparison_lists-Unnamed_5

Genes (129): TRIP13, KRTAP16-1, AP1B1, CORO7, DUSP2, CHP1, TMEM45B, YPEL5, MYO5C, GRHL3, SH3BP2, AIFM2, SLC67A2, PLSCR2, TIMCC, DNAH1, SULT1A1, FDX2, TMEM182, ZBTB2, PRPF40B, ZNF396, ZNF84, GRAMD1B, EIF4G1, CADM4, PGM1, TTYH3, AARS2, TNIP2, OSBPL5, TP73, ERAP1, UBXN2B, TRPM1, DDHD1, GKAP1, MSRA, TRMT61B, CORO7-PAM16, TRIM32, ZNF559, TRAF6, SULT2B1, QTGAL, SLC37A3, TMC4, SHISA7, ZMIZ2, FPGT-TNNI3K, MRFAP1L1, TTLL12, HYOU1, DRG1, RBM4B, THNSL2, TTLL10, LSS, ARGLU1, VPS26B, TRAM1, HTR3C, ILDR1, SLC7A4, CACUL1, SUCLG1, DGKD, GALNT18, CRTC1, MARVELD3, R3HCC1, NCAPD3, CMPK2, FPGT, EXD1, DPYSL4, NPM2, CADM2, C9orf72, PSTK, BCAP31, EIF2D, AQP11, PPFIBP1, WRAP73, USP44, ASTN2, TLR5, ERMN, ZNF233, LRRIQ3, MYEF2, SLC66A3, ABCD1, SHTN1, HACL2, FUT2, SLC43A3, CTDP1, MNS1, GCA, EDF1, LAT2, PNMA8B, TSLIG3A, BRD9, CARHSP1, CHST7, EPPK1, YPEL1, ARMC7, USP48, TOX2, DNAJC25-GNG10, C2orf15, RGS3, TRRAP, PATZ1, SSX2IP, PLEKHG5, MARK2, FAM131A, SNAI3, GFI1, FBXO40, ZNF559-ZNF177, SMAP1, DNAJC25, USP14
Column: mmc5.xlsx-Target_comparison_lists-Unnamed_9

Genes (87): TMPO, GLB1L3, MAP4K3, C4orf51, NUP54, AMN1, ALCAM, LEMD3, TBC1D8, SLC26A7, ATP1A1, TRMT13, CCP110, TMEM107, NFIA, KLF6, H4C6, RSPH14, PCSK1, EGLN3, RTN1, APP, STK24, TMEM179B, HMGN4, PERP, HINFP, CACNA2D1, C2CD2L, MED27, ANXA2, PFAS, AKR1B1, KIF21B, FAM47E, PSMB7, H4C7, PRKCI, RDH10, NCAM1, FOXK1, CTC1, AHSA1, CORO2B, H3C7, H4C3, PRDM1, DHRS7, RPL7, SASS6, KLF10, SSBP3, ZNF221, ETS1, PTPRN2, PUM2, TMEM63C, FKBP1A, RUNX1, GCLC, LRIG1, GDE1, CADM1, BAMBI, NIPBL, RAPGEF5, H1-6, VRK2, KIAA0319, H2BC9, PPP1R15B, GPR68, RAB36, PCNX4, QPCT, VIPAS39, DPYSL3, TMEM223, TMT1A, RBMX, TRIO, PIK3C2B, STX5, DPAGT1, SCARB2, GATAD2A, REPS1
Column: mmc5.xlsx-Target_comparison_lists-Unnamed_25

Paper: PMC8384902 (part 3 of 5)
